Paper: PMC11370572
Source: Rummagene, which extracts columns of genes from supplementary tables. Genes are given as human symbols even where the study used another organism, and not in the table's order.

Column: NIHPP2024.08.21.608997v1-supplement-1.pdf-0-Genes
Genes (19): FOXA2 GAPDH VEGFA SOX17 UGT1A1 CDH5 POU5F1 F9 GATA4 ALB CXCR4 F7 CYP3A4 EPCAM COL3A1 VWF COL1A1 F5 F8
